Source: Rummagene, which extracts columns of genes from supplementary tables. Genes are given as human symbols even where the study used another organism, and not in the table's order.

Genes (288): ABCA1 ACKR2 ACVR1 ACVR1B ACVR2A ACVR2B ACVRL1 ADAM17 ADCY7 ADCY9 ADGRE2 ADGRE5 ADGRG1 ADORA1 ADRA2A ADRA2B ADRB2 AGR2 ALK ALOX5 AMFR AMHR2 APLP2 ASGR1 AXL BAMBI BCAM BMPR1A BMPR2 C3AR1 C5AR1 C5AR2 CALCRL CANX CATSPER1 CAV1 CCR1 CCR10 CCR2 CCR5 CCR6 CCR7 CCRL2 CD109 CD151 CD19 CD1A CD1B CD2 CD200R1 CD22 CD226 CD247 CD36 CD3D CD3G CD4 CD40 CD44 CD46 CD47 CD63 CD69 CD72 CD74 CD79A CD80 CD81 CD82 CD9 CD93 CELSR1 CMKLR1 CR1 CSF1R CX3CR1 CXCR2 CXCR3 CXCR4 DCHS1 DDR1 DDR2 DSG2 DYSF EDNRA EDNRB EGFR ENG EPHA2 EPHA4 EPHB1 EPHB2 EPHB3 EPHB4 EPHB6 ERAP1 ERBB2 EZR F11R F2R F3 FAS FGFR1 FGFR4 FGFRL1 FLT1 FLT3 FPR1 FPR2 FPR3 FZD1 FZD2 FZD5 FZD6 FZD7 FZD9 GJB2 GP1BA GPC1 GPC2 GPR84 GRIN2D HAVCR2 HFE HLA-F HMMR IFITM1 IGF1R IGF2R IGFLR1 IL10RA IL10RB IL17RB IL17RC IL27RA IL2RA IL2RG IL6R IL6ST IL7R INSR ITGA1 ITGA2B ITGA4 ITGA5 ITGA6 ITGA7 ITGA9 ITGAD ITGAE ITGAL ITGAM ITGAV ITGAX ITGB1 ITGB2 ITGB3 ITGB4 ITGB5 ITGB6 ITGB7 ITGB8 JMJD6 KCNN4 KCNQ1 KCNQ3 KLRC1 KLRD1 KLRG1 LDLR LEPR LGR4 LILRA4 LILRB1 LILRB2 LRP1 LRP11 LRP5 LRP8 LTBR LY96 MERTK MET MRC2 MSN MTTP MYLK NCSTN NECTIN2 NEO1 NOTCH1 NOTCH2 NOTCH3 NOTCH4 NPTN NRP1 NRP2 NRXN2 NTRK1 P2RY12 PDCD2 PDE1B PECAM1 PGRMC1 PILRA PLAUR PLD2 PLPP6 PLSCR4 PLXNA1 PLXNA2 PLXNA3 PLXNB2 PLXNB3 PLXNC1 PLXND1 PRLR PTGDR2 PTGIR PTH2R PTPRA PTPRC PTPRF PTPRM PTPRS PVR RAMP3 RET RHBDL2 RIPK1 ROBO1 ROR1 RPSA RTN4R RXRA RYK S1PR1 S1PR3 S1PR4 SCARB1 SCARF1 SDC1 SDC2 SDC3 SDC4 SELL SIGLEC10 SIRPA SIRPG SLC16A4 SMAD3 SORL1 SORT1 SPN ST14 TFRC TGFBR1 TGFBR2 TGFBR3 THBD THY1 TIGIT TLR1 TLR2 TLR4 TLR6 TLR7 TMEM222 TMEM67 TNFRSF10A TNFRSF10B TNFRSF10C TNFRSF10D TNFRSF12A TNFRSF13B TNFRSF14 TNFRSF17 TNFRSF1A TNFRSF1B TNFRSF21 TRAF2 TREM1 TREM2 TSPAN1 TYROBP UNC5B VANGL1 XCR1
Column: Table_2.XLSX-iCAF-Myeloid-Unnamed_13
Caption: full ranking lists of TNBC analysis using LR hunting and SingleCellSignalR were listed in **Supplementary Tables 2**  Click here for additional data file

Genes (280): A2M ACTR2 ADA ADAM10 ADAM12 ADAM15 ADAM17 ADAM23 ADAM9 ADM AFDN AGRN AMH ANGPT1 ANGPTL2 ANXA1 APOD APOE APP AREG ARF1 ARPC5 B2M BCAN BGN BMP2 BMP8A BST1 BST2 BTC C1QA C1QB C3 CALM1 CALM2 CALM3 CALR CCL11 CCL19 CCL2 CCN1 CCN2 CD200 CD34 CD47 CD55 CD58 CD59 CD70 CD99 CFH CLCF1 COL14A1 COL16A1 COL18A1 COL1A1 COL1A2 COL3A1 COL4A1 COL4A2 COL4A5 COL5A1 COL5A2 COL5A3 COL6A1 COL6A2 COL6A3 COL7A1 COL8A1 CSF1 CTHRC1 CX3CL1 CXCL1 CXCL10 CXCL11 CXCL12 CXCL16 CXCL2 CXCL3 CXCL8 CXCL9 DCN DKK1 DLL1 DUSP18 EBI3 EDIL3 EFEMP1 EFEMP2 EFNA4 EFNA5 EFNB1 EFNB2 EFNB3 EREG F12 F8 FABP5 FADD FARP2 FAT4 FBLN1 FBLN2 FBN1 FGF18 FGF5 FIRRM FLT3LG FN1 FST FYN GAS6 GDF5 GNAI2 GNAS GPC3 GPC6 GPI GSTP1 HAS2 HBEGF HEBP1 HGF HLA-A HLA-B HLA-C HLA-E HLA-F HMGB1 HRAS HSP90AA1 HSP90B1 HSPA1A HSPA8 HSPG2 ICAM1 ICAM2 ICAM3 ICAM4 IGF1 IGF2 IGFBP4 IL11 IL12A IL15 IL18 IL1B IL34 IL6 IL7 IRAK4 ITGB3BP JAG1 JAM3 KITLG L1CAM LAMA1 LAMA2 LAMA4 LAMA5 LAMB1 LAMB2 LAMB3 LAMC1 LAMC3 LEFTY2 LGALS1 LGALS3BP LGALS8 LGALS9 LIF LIN7C LRPAP1 LTBP1 LTBP3 LUM LY6G5C MAPK1 MDK MELTF MFAP2 MFGE8 MICA MMP2 MMP9 MTMR4 NAMPT NDP NID1 NLGN2 NRG1 NTNG1 NUCB2 OLFM2 OSM P4HB PAPLN PDAP1 PDCD1LG2 PDGFA PDGFC PGF PIGF PKM PLAT PLAU PLTP PROC PROS1 PRSS23 PSAP PSEN1 PTDSS1 PTHLH PTMA PTN PVR QDPR RARRES2 RGMB RPS19 RPS27A RSPO3 RTN4 S100A9 SEMA3A SEMA3B SEMA3C SEMA3E SEMA4A SEMA4B SEMA4F SEMA5A SEMA7A SERPINE1 SERPINE2 SERPING1 SFRP1 SLIT2 SLIT3 SPON2 SPTAN1 SYK TCTN1 TFPI TGFB1 TGFB3 TGM2 TGS1 THBS1 THBS2 TIMP1 TIMP2 TIMP3 TLN1 TNC TNF TNFSF10 TNFSF11 TNFSF12 TNFSF4 TNFSF9 TP53 TYROBP UBA52 UBB UBC ULBP2 VASP VCAM1 VCAN VCL VEGFA VEGFB VEGFC VIM VTN WNT5A WNT7B YARS1
Column: Table_2.XLSX-iCAF-Myeloid-Unnamed_18
Caption: full ranking lists of TNBC analysis using LR hunting and SingleCellSignalR were listed in **Supplementary Tables 2**  Click here for additional data file

Genes (358): ABCA1 ACKR1 ACKR2 ACKR3 ACKR4 ACVR1 ACVR1B ACVR2A ACVR2B ACVRL1 ADAM17 ADCY1 ADCY7 ADCY9 ADGRE2 ADGRE5 ADGRG1 ADRA2B ADRB2 ADRB3 AGTR1 ALK AMFR APLP2 AQP1 AQP6 ASGR1 ASGR2 AVPR2 AXL BCAM BMPR1A BMPR2 C3AR1 C5AR1 C5AR2 CALCR CALCRL CANX CATSPER1 CAV1 CCR1 CCR10 CCR2 CCR3 CCR4 CCR5 CCR7 CCRL2 CD109 CD151 CD19 CD1A CD1B CD2 CD200R1 CD226 CD247 CD27 CD28 CD36 CD3D CD3G CD4 CD44 CD46 CD47 CD48 CD63 CD69 CD74 CD81 CD82 CD9 CD93 CD96 CDH10 CELSR1 CHRM3 CMKLR1 CNTNAP1 COL13A1 CR1 CRHR1 CRLF1 CSF1R CSPG4 CX3CR1 CXCR1 CXCR2 CXCR3 CXCR4 CXCR6 DCBLD2 DCHS1 DDR1 DDR2 DPP4 DYSF EDNRA EDNRB EGFR ENG EPHA1 EPHA2 EPHA5 EPHB1 EPHB2 EPHB3 EPHB4 EPHB6 EPOR ERAP1 ERBB2 ERBB3 EZR F11R F2R F3 FAS FCGR2A FGFR1 FGFR2 FLT1 FLT3 FPR1 FPR2 FPR3 FZD1 FZD2 FZD3 FZD4 FZD5 FZD6 FZD8 GJB2 GP1BA GP6 GPC1 GPC2 GPC4 GPR162 GPR37L1 GPR84 GRIN2D HAVCR2 HFE HLA-F HMMR IFITM1 IGF1R IGF2R IL11RA IL12RB1 IL12RB2 IL15RA IL17RC IL18BP IL18R1 IL18RAP IL1R1 IL1R2 IL1RAP IL27RA IL2RA IL2RB IL2RG IL36R IL6R IL6ST IL7R INSR ITGA1 ITGA11 ITGA2 ITGA2B ITGA3 ITGA4 ITGA5 ITGA6 ITGA7 ITGA9 ITGAD ITGAL ITGAM ITGAV ITGAX ITGB1 ITGB2 ITGB3 ITGB4 ITGB5 ITGB6 ITGB7 ITGB8 JMJD6 KCNN4 KCNQ1 KCNQ3 KCNQ5 KDR KIR3DL2 KLRC1 KLRC2 KLRD1 KLRK1 KREMEN1 LDLR LEPR LGR4 LIFR LILRA4 LILRB1 LILRB2 LRP1 LRP4 LRP5 LRP6 LRP8 LRRC4C LY96 LYVE1 MAG MCAM MERTK MET MIP MRC2 MSN MTTP MYLK NCSTN NECTIN2 NEO1 NGFR NOTCH1 NOTCH2 NOTCH3 NOTCH4 NRCAM NRP1 NRP2 NRXN2 NT5E NTRK1 OPRD1 OSMR P2RY12 PDCD2 PDE1A PDE1B PDE1C PDGFRA PDGFRB PECAM1 PGAP6 PILRA PLAUR PLD2 PLPP6 PLSCR4 PLXNA1 PLXNA2 PLXNA3 PLXNB1 PLXNB2 PLXNC1 PLXND1 PRLR PROCR PTGDR PTGIR PTH2R PTPRA PTPRB PTPRC PTPRF PTPRS PTPRU PVR RAMP2 RAMP3 RET RHBDL2 RIPK1 ROBO1 ROBO2 ROBO4 ROR1 ROR2 RPSA RTN4R RTN4RL1 RXRA RYK S1PR1 S1PR3 S1PR4 SCARB1 SCARF1 SDC1 SDC2 SDC3 SDC4 SELL SELP SIRPA SIRPG SLC16A4 SLC45A3 SMAD3 SORL1 SORT1 SPN ST14 TBXA2R TFRC TGFBR1 TGFBR2 TGFBR3 THBD THY1 TIE1 TIGIT TLR1 TLR2 TLR4 TLR6 TLR7 TLR9 TMEM222 TMEM67 TNFRSF10A TNFRSF10B TNFRSF10C TNFRSF10D TNFRSF11A TNFRSF12A TNFRSF19 TNFRSF1A TNFRSF1B TNFRSF21 TNFRSF25 TNFRSF4 TNFRSF8 TNFRSF9 TRADD TRAF2 TREM1 TRPC5 TSPAN1 TYRO3 UNC5B VANGL1 VIPR1 VIPR2 VLDLR XCR1
Column: Table_2.XLSX-iCAF-Myeloid-Unnamed_19
Caption: full ranking lists of TNBC analysis using LR hunting and SingleCellSignalR were listed in **Supplementary Tables 2**  Click here for additional data file

Genes (352): A2M ACTR2 ADA ADAM10 ADAM12 ADAM15 ADAM17 ADAM28 ADAM9 ADIPOQ ADM AFDN AGRN ALOX5AP ANXA1 APLN APOC1 APOE APP AREG ARF1 ARPC5 ASIP AZGP1 B2M BDNF BGN BMP2 BMP4 BMP6 BMP7 BST1 BST2 C3 C4B C5 C6orf15 CALM1 CALM2 CALM3 CALR CCL11 CCL13 CCL19 CCL2 CCL20 CCL21 CCL26 CCL3 CCL4 CCL5 CCL7 CCL8 CCN1 CCN2 CD14 CD22 CD274 CD34 CD36 CD48 CD52 CD55 CD58 CD59 CD70 CD99 CFH CKLF CLCF1 CLEC2B COL11A1 COL14A1 COL16A1 COL18A1 COL1A1 COL1A2 COL3A1 COL4A1 COL4A2 COL4A3 COL4A4 COL4A5 COL5A1 COL5A2 COL5A3 COL6A1 COL6A2 COL6A3 COL7A1 COL8A1 COL9A2 CP CSF1 CSF3 CTF1 CTHRC1 CX3CL1 CXCL1 CXCL10 CXCL11 CXCL12 CXCL13 CXCL16 CXCL2 CXCL3 CXCL5 CXCL6 CXCL8 CXCL9 DCN DEFB1 DKK1 DKK2 DLK1 DSC2 DUSP18 EDIL3 EDN2 EFEMP1 EFEMP2 EFNA1 EFNA3 EFNA4 EFNA5 EFNB1 EFNB2 EFNB3 EREG F10 F12 FABP5 FADD FARP2 FBLN1 FBLN2 FBN1 FGF1 FGF10 FGF16 FGF18 FGF2 FGF7 FLT3LG FN1 FST FYN GAL GAS6 GDF10 GDF11 GDF6 GNAI2 GNAS GNB3 GPC3 GPC6 GPI GSTP1 GZMB HAS2 HBEGF HEBP1 HGF HLA-A HLA-B HLA-C HLA-E HLA-F HLA-G HMGB1 HRAS HSP90AA1 HSP90B1 HSPA1A HSPA8 HSPG2 ICAM1 ICAM3 IGF1 IGF2 IGFBP4 IL10 IL11 IL12A IL15 IL16 IL18 IL1A IL1B IL1RN IL34 IL6 IL7 INHBA IRAK4 ITGB3BP JAG1 JAM3 KITLG LAMA1 LAMA2 LAMA4 LAMA5 LAMB1 LAMB2 LAMB3 LAMC1 LAMC2 LAMC3 LGALS1 LGALS3BP LGALS8 LGALS9 LIF LILRB4 LIN7C LIPC LPL LRPAP1 LTB LTBP1 LTBP3 LUM LY6G5C LYPD3 LYZ MADCAM1 MDK MELTF MFAP2 MFAP5 MFGE8 MIA MMP1 MMP2 MMP7 MMP9 MTMR4 NAMPT NGF NID1 NRG2 NTN1 NTNG2 NUCB2 OMG P4HB PAPLN PDAP1 PDCD1LG2 PDGFA PDGFC PDGFD PENK PGF PI3 PIGF PKM PLAT PLAU PLTP PODXL PODXL2 PROS1 PRSS23 PSAP PSEN1 PTDSS1 PTGS2 PTHLH PTN PVR QDPR RARRES2 RGMA RGMB RIMS2 RPS19 RPS27A RSPO1 RSPO3 RTN4 S100A1 S100A9 SAA1 SELPLG SEMA3A SEMA3B SEMA3C SEMA3D SEMA3E SEMA4A SEMA4B SEMA4C SEMA4D SEMA4F SEMA5A SEMA6A SEMA6D SEMA7A SERPINE1 SERPINE2 SERPING1 SFRP1 SLIT2 SLPI SORBS1 SPINT1 SPON2 SPP1 SPTAN1 ST6GAL1 TAC1 TCN2 TCTN1 TFPI TGFB1 TGFB3 TGM2 TGS1 THBS1 THBS2 TIMP1 TIMP2 TIMP3 TLN1 TNC TNFSF10 TNFSF11 TNFSF12 TNFSF13B TNFSF14 TNFSF4 TNFSF9 TP53 TSLP TYROBP UBA52 UBB UBC VASP VCAM1 VCAN VCL VEGFA VEGFB VEGFC VIM WNT2 WNT7B ZG16B
Column: Table_2.XLSX-iCAF-Myeloid-Unnamed_24
Caption: full ranking lists of TNBC analysis using LR hunting and SingleCellSignalR were listed in **Supplementary Tables 2**  Click here for additional data file

Genes (335): ABCA1 ACKR1 ACKR3 ACKR4 ACVR1 ACVR1B ACVR2A ACVR2B ACVRL1 ADAM17 ADCY7 ADCY9 ADGRE2 ADGRE5 ADGRG1 ADIPOR1 ADIPOR2 ADORA1 ADORA2B ADRA2A ADRA2B ADRB2 AGR2 ALOX5 AMFR APLP2 AQP1 ASGR1 ATRN AXL BAMBI BEX3 BMPR1A BMPR1B BMPR2 C3AR1 C5AR1 C5AR2 CALCRL CANX CATSPER1 CAV1 CCR1 CCR10 CCR2 CCR4 CCR5 CCR6 CCR7 CCRL2 CD109 CD151 CD19 CD1A CD1B CD2 CD22 CD226 CD244 CD27 CD36 CD3D CD3G CD4 CD40 CD44 CD46 CD47 CD48 CD63 CD69 CD72 CD74 CD79A CD80 CD81 CD82 CD9 CD93 CD96 CDH19 CELSR1 CHRM3 CMKLR1 CNR1 CR1 CSF1R CSF3R CX3CR1 CXCR2 CXCR3 CXCR4 CXCR5 CXCR6 DCBLD2 DDR1 DDR2 DPP4 DSG2 DYSF EDNRA EDNRB EFNA3 EGFR ENG EPHA2 EPHB1 EPHB2 EPHB3 EPHB4 EPHB6 EPOR ERAP1 ERBB2 ERBB3 EZR F11R F2R F3 FAS FGFR1 FGFRL1 FLT1 FLT3 FPR1 FPR2 FPR3 FZD1 FZD2 FZD3 FZD5 FZD6 FZD7 GALR2 GJB2 GLP2R GP6 GPC1 GPC2 GPC4 GPR162 GPR37 GPR84 GRIN2D HAVCR2 HFE HLA-F HMMR IFITM1 IGF1R IGF2R IL10RA IL10RB IL11RA IL12RB1 IL15RA IL17RC IL18BP IL18RAP IL1R1 IL1R2 IL1RAP IL2RA IL2RG IL36R IL6R IL6ST IL7R INSR ITGA1 ITGA11 ITGA2 ITGA3 ITGA4 ITGA5 ITGA6 ITGA7 ITGA9 ITGAD ITGAL ITGAM ITGAV ITGAX ITGB1 ITGB2 ITGB3 ITGB4 ITGB5 ITGB6 ITGB7 ITGB8 JMJD6 KCND1 KCNJ15 KCNN4 KCNQ1 KCNQ3 KIDINS220 KLRC1 KLRD1 KLRF1 KREMEN1 LAIR1 LDLR LGR4 LIFR LILRA4 LILRB1 LILRB2 LPAR3 LRP1 LRP5 LRP6 LRP8 LRRC4 LTBR LY96 LYVE1 MAGED1 MERTK MET MGRN1 MIP MRC2 MSN MYLK NCSTN NECTIN2 NEO1 NOTCH1 NOTCH2 NOTCH3 NOTCH4 NRP1 NRP2 NT5E NTRK2 OGFR OPRD1 PDCD1 PDCD2 PDE1B PDGFRA PDGFRB PECAM1 PGAP6 PGRMC1 PILRA PLAUR PLD2 PLPP6 PLSCR4 PLXNA1 PLXNA2 PLXNA3 PLXNB2 PLXNC1 PLXND1 PRLR PTGIR PTPRA PTPRC PTPRF PTPRU PTPRZ1 RAMP2 RAMP3 RIPK1 ROBO1 RPSA RTN4R RTN4RL1 RXRA S1PR1 S1PR3 S1PR4 SCARB1 SCARF1 SDC1 SDC2 SDC3 SDC4 SELL SIGLEC10 SIRPA SLC16A4 SLC40A1 SLC45A3 SMAD3 SORL1 SORT1 SPN ST14 TACR2 TFRC TGFBR1 TGFBR2 TGFBR3 THBD THY1 TLR1 TLR2 TLR4 TLR5 TLR6 TLR7 TMEM222 TMEM67 TMPRSS6 TNFRSF10A TNFRSF10B TNFRSF10C TNFRSF10D TNFRSF11A TNFRSF11B TNFRSF12A TNFRSF13B TNFRSF13C TNFRSF14 TNFRSF19 TNFRSF1A TNFRSF1B TNFRSF21 TNFRSF25 TNFRSF4 TNFRSF8 TNFRSF9 TRAF2 TREM1 TREM2 TYROBP UNC5B VANGL1 VLDLR XCR1
Column: Table_2.XLSX-iCAF-Myeloid-Unnamed_25
Caption: full ranking lists of TNBC analysis using LR hunting and SingleCellSignalR were listed in **Supplementary Tables 2**  Click here for additional data file

Genes (248): A2M ACE ACTR2 ADA ADAM10 ADAM12 ADAM15 ADAM17 ADAM28 ADAM9 ADM AFDN AGRN AGRP ANGPT1 ANOS1 ANXA1 APOC1 APOC2 APOD APOE APP AREG ARF1 ARPC5 B2M BGN BST1 C1QA C1QB C3 CALCA CALM1 CALM2 CALM3 CALR CCL19 CCL2 CCL20 CCL23 CCL5 CCL8 CCN1 CD14 CD36 CD48 CD59 CDH1 COL14A1 COL16A1 COL18A1 COL1A1 COL1A2 COL3A1 COL4A2 COL5A1 COL6A1 COL6A2 COL6A3 COL9A2 CTF1 CXCL1 CXCL10 CXCL11 CXCL12 CXCL16 CXCL2 CXCL3 CXCL8 DCN DLK1 DUSP18 EBI3 EDA EDIL3 EDN1 EFEMP1 EFEMP2 EFNA4 EFNB1 EREG F10 F13A1 FABP5 FADD FARP2 FBLN1 FBN1 FGF20 FGF7 FGF9 FIRRM FN1 FYN GAS6 GDF11 GNAI2 GNAS GPC3 GPI GSTP1 HBEGF HEBP1 HGF HLA-A HLA-B HLA-C HLA-E HLA-G HMGB1 HSP90AA1 HSP90B1 HSPA1A HSPA8 HSPG2 ICAM1 ICAM4 ICOSLG IFNL1 IGF1 IGF2 IGFBP4 IL10 IL15 IL16 IL18 IL1A IL1B IL1RN IL24 IL27 IL36G IL6 INHBA INSL3 IRAK4 ITGB2 ITGB3BP JAG1 LAMA4 LAMB2 LAMB3 LAMC1 LAMC3 LGALS1 LGALS3BP LIF LIN7C LPL LRPAP1 LTB LTBP1 LTBP3 LUM LY6G5C MADCAM1 MAPK1 MDK MFGE8 MFNG MMP2 MMP9 MTMR4 MYOC NAMPT NID1 NLGN1 NRG1 NRG4 NUCB2 OSM P4HB PDAP1 PDCD1LG2 PDGFB PDGFC PGF PKM PLAT PLAU PLTP PNOC POMC PON2 PROC PROS1 PSAP PSEN1 PTDSS1 PTGS2 PTHLH PTN RGMA RPS27A RTN4 S100A8 S100A9 SEMA3B SEMA3C SEMA4A SEMA4B SEMA4C SEMA4D SEMA7A SERPINA1 SERPINE1 SERPINE2 SERPING1 SFRP1 SFTPD SHANK1 SLIT2 SPP1 SPTAN1 ST6GAL1 SYK TCTN1 TFPI TGFA TGFB1 TGFB2 TGS1 THBS1 THBS2 TIMP1 TIMP2 TIMP3 TLN1 TNC TNF TNFSF12 TNFSF14 TNFSF15 TNFSF4 TNFSF9 UBA52 UBB UBC VCAM1 VCAN VCL VEGFA VEGFB VIM WNT2B WNT5A ZG16B ZP3
Column: Table_2.XLSX-Myeloid-myCAF-Myeloid_ligand_myCAF_receptor
Caption: full ranking lists of TNBC analysis using LR hunting and SingleCellSignalR were listed in **Supplementary Tables 2**  Click here for additional data file

Genes (205): ABCA1 ACKR3 ACKR4 ACVR1 ACVR1B ACVR2A ACVR2B ACVRL1 ADAM17 ADCY1 ADCY7 ADCY9 ADGRB2 ADGRL1 ADGRL2 ADRA2A AGTR1 AMFR APLP2 AQP6 ASGR1 AXL BDKRB2 BMPR1A BMPR2 C3AR1 CACNA1C CALCRL CANX CAV1 CCR10 CD109 CD151 CD2 CD22 CD36 CD4 CD40 CD44 CD46 CD47 CD63 CD69 CD74 CD81 CD9 CDH2 CNTN1 CNTNAP1 CSPG4 CXCR4 DCBLD2 DDR2 DPP4 EDA2R EDNRA EDNRB EGFR ENG EPHA4 EPHB2 EPHB3 EPHB4 ERAP1 ERBB2 ERBB3 F2R F3 FAS FCGR2A FGFR1 FGFR2 FZD1 FZD2 FZD3 FZD4 FZD7 FZD8 GPC1 GPC4 GPR162 HFE HLA-F HTR2A ICOS IFITM1 IGF1R IGF2R IL10RB IL15RA IL17RC IL1R1 IL1RAP IL20RA IL27RA IL2RB IL36R IL6ST INSR ITGA1 ITGA11 ITGA4 ITGA5 ITGA7 ITGA9 ITGAE ITGAV ITGB1 ITGB3 ITGB4 ITGB5 ITGB8 JMJD6 KCND1 KCND2 LDLR LEPR LIFR LINGO1 LRP1 LRP5 LRP6 LTBR LY96 MC1R MRC2 MSN NCSTN NECTIN2 NEO1 NOTCH2 NOTCH3 NOTCH4 NRP1 NRP2 NRXN2 NT5E OSMR PDCD2 PDE1A PDE1B PDGFRA PDGFRB PGAP6 PLAUR PLSCR4 PLXNA1 PLXNA2 PLXNA3 PLXNA4 PLXNB2 PLXNC1 PLXND1 PROCR PTH1R PTH2R PTPRA PTPRF PTPRM PTPRS PTPRU RAMP1 RAMP2 RIPK1 ROBO1 ROR1 ROR2 RPSA RTN4R RXRA RYK S1PR1 S1PR3 SDC1 SDC2 SDC3 SDC4 SIRPA SLC16A4 SLC45A3 SMAD3 SORL1 TFRC TGFBR1 TGFBR2 TGFBR3 THBD THY1 TLR4 TLR5 TMEM67 TNFRSF12A TNFRSF14 TNFRSF19 TNFRSF1A TNFRSF1B TNFRSF21 TNFRSF25 TNFRSF8 TRADD TRAF2 TYRO3 UNC5B VANGL1 VLDLR
Column: Table_2.XLSX-Myeloid-myCAF-Unnamed_1
Caption: full ranking lists of TNBC analysis using LR hunting and SingleCellSignalR were listed in **Supplementary Tables 2**  Click here for additional data file

Genes (392): A2M ACE ACTR2 ADA ADAM10 ADAM12 ADAM15 ADAM17 ADAM28 ADAM9 ADM ADM2 AFDN AGRN AGRP AGT AMH ANOS1 ANXA1 APLN APOA1 APOC1 APOC2 APOD APOE APP AREG ARF1 ARPC5 ASIP AZGP1 B2M BGN BMP2 BMP7 BMP8B BST1 BTLA C1QA C1QB C3 C4BPA C5 CALCB CALM1 CALM2 CALM3 CALR CAMP CCL13 CCL17 CCL18 CCL19 CCL2 CCL20 CCL21 CCL22 CCL23 CCL28 CCL3 CCL5 CCL7 CCL8 CCN1 CCN2 CD14 CD1D CD36 CD40LG CD48 CD55 CD58 CD59 CD6 CD80 CD86 CD99 CDH1 CFH CGN CHAD CKLF CLCF1 CNTN4 COL11A1 COL14A1 COL16A1 COL18A1 COL1A1 COL1A2 COL3A1 COL4A1 COL4A2 COL4A5 COL5A2 COL5A3 COL6A1 COL6A2 COL6A3 COL7A1 COL8A1 COL9A1 COL9A2 COL9A3 COMP CP CTF1 CTHRC1 CXCL1 CXCL10 CXCL11 CXCL12 CXCL13 CXCL16 CXCL2 CXCL3 CXCL8 CXCL9 DCN DKK1 DLK1 DLK2 DLL1 DLL3 DSC2 DUSP18 EBI3 ECM1 EDN1 EFEMP1 EFEMP2 EFNA1 EFNA3 EFNA4 EFNB1 EFNB2 EGF EREG F10 F13A1 F8 FABP5 FADD FARP2 FASLG FBLN1 FBN1 FGF1 FGF10 FGF11 FGF13 FGF17 FGF18 FGF2 FGF7 FGL1 FIRRM FN1 FST FYN GAL GAS6 GDF10 GDF11 GNAI2 GNAS GPC3 GPC6 GPI GSTP1 GZMB HBEGF HEBP1 HGF HLA-A HLA-B HLA-C HLA-E HLA-F HLA-G HMGB1 HRAS HSP90AA1 HSP90B1 HSPA1A HSPA8 HSPG2 ICAM1 ICAM2 ICAM3 ICAM4 ICAM5 ICOSLG IFNB1 IFNG IFNL1 IGF1 IGF2 IGFBP4 IL10 IL15 IL18 IL1A IL1B IL1RN IL27 IL6 IL7 INHA INHBA INHBB INHBC IRAK4 ITGB2 ITGB3BP JAG1 JAG2 JAM3 KLRB1 L1CAM LAMA1 LAMA2 LAMA3 LAMA4 LAMA5 LAMB1 LAMB2 LAMB3 LAMC1 LAMC2 LAMC3 LEP LGALS1 LGALS3BP LGALS8 LIF LIN7C LIPC LIPH LPL LRPAP1 LTA LTB LTBP3 LTF LUM LY6G5C MADCAM1 MAPK1 MDK MELTF MFAP2 MFGE8 MFNG MMP12 MMP2 MMP7 MMP9 MTMR4 NAMPT NCAM1 NID1 NLGN2 NPB NPNT NPW NRG1 NRG2 NRG3 NRG4 NRTN NTF3 NTN1 NTNG2 NUCB2 NXPH3 OSM P4HB PDAP1 PDCD1LG2 PDGFA PDGFB PDGFC PDGFD PECAM1 PENK PGF PI3 PIP PKM PLA2G10 PLAT PLAU PLTP PNOC PODXL PODXL2 POMC PON2 PRL PROC PROS1 PRSS23 PSAP PSEN1 PSPN PTDSS1 PTGS2 PTHLH PTN PVR QDPR RARRES2 RBP4 RGMA RGMB RPS27A RSPO1 RSPO3 RTN4 S100A1 S100A8 S100A9 SAA1 SCT SELPLG SEMA3A SEMA3B SEMA3C SEMA3D SEMA3E SEMA4A SEMA4B SEMA4C SEMA4D SEMA6D SEMA7A SERPINA1 SERPINC1 SERPINE1 SERPINE2 SERPING1 SFRP1 SFTPD SLIT1 SPINK1 SPON2 SPP1 SPTAN1 SYK TCTN1 TF TFPI TGFA TGFB1 TGFB2 TGFB3 TGM2 TGS1 THBS1 THBS2 TIMP1 TIMP2 TIMP3 TLN1 TNC TNF TNFSF10 TNFSF12 TNFSF13 TNFSF14 TNFSF4 TNFSF9 TP53 UBA52 UBB UBC UCN2 VCAM1 VCAN VCL VEGFA VEGFB VIM VTN WNT1 WNT2B WNT5A WNT7A WNT7B ZG16B ZP3
Column: Table_2.XLSX-Myeloid-myCAF-Unnamed_6
Caption: full ranking lists of TNBC analysis using LR hunting and SingleCellSignalR were listed in **Supplementary Tables 2**  Click here for additional data file

Genes (286): ABCA1 ACKR1 ACKR3 ACKR4 ACVR1 ACVR1B ACVR2A ACVR2B ACVRL1 ADAM17 ADCY1 ADCY7 ADCY9 ADCYAP1R1 ADGRE2 ADGRE5 ADRA2A AGTR1 ALCAM AMFR APLP2 AQP1 ATRN AXL BAMBI BDKRB2 BMPR1A BMPR1B BMPR2 C3AR1 C5AR2 CACHD1 CACNA1C CALCRL CANX CAV1 CCR10 CCR4 CCRL2 CD109 CD151 CD2 CD28 CD38 CD40 CD44 CD46 CD47 CD63 CD69 CD74 CD81 CD82 CD9 CDH2 CELSR1 CHRM3 CLEC2D CMKLR1 CNTN1 COL13A1 CRHR1 CRLF1 CSPG4 CTLA4 CXCR3 CXCR4 CXCR6 DCBLD2 DDR1 DDR2 DPP4 DSG2 DYSF EDNRA EDNRB EGFR ENG EPHA2 EPHA3 EPHA4 EPHB2 EPHB3 EPHB4 EPHB6 ERAP1 ERBB2 ERBB3 ERG28 EZR F11R F2R F3 FAS FCGR2A FGFR1 FGFR2 FGFRL1 FZD1 FZD2 FZD3 FZD4 FZD6 FZD7 FZD8 GFRA1 GFRA2 GJB2 GPC1 GPC2 GPC4 GPR162 GPR37 GRM7 HFE HLA-F HTR2A ICOS IFITM1 IFNAR1 IFNAR2 IFNGR1 IFNGR2 IGF1R IGF2R IL10RB IL15RA IL17RC IL18BP IL18R1 IL1R1 IL1R2 IL1RAP IL27RA IL6R IL6ST IL7R INSR ITGA1 ITGA11 ITGA2 ITGA3 ITGA4 ITGA5 ITGA7 ITGA8 ITGA9 ITGAE ITGAV ITGB1 ITGB2 ITGB5 ITGB8 JMJD6 KCNQ3 KLRD1 KREMEN1 LDLR LEPR LGR4 LIFR LILRB2 LPAR4 LRP1 LRP11 LRP5 LRP6 LRRC4C LTBR LY96 MC1R MCAM MERTK MGRN1 MRC2 MSN MYLK NCSTN NECTIN2 NEO1 NGFR NOTCH1 NOTCH2 NOTCH3 NOTCH4 NPTN NRP1 NRP2 NRXN2 NT5E NTRK1 NTRK2 NTRK3 OGFR OSMR PDCD2 PDE1A PDGFRA PDGFRB PGAP6 PGRMC1 PILRA PLA2R1 PLAUR PLD2 PLPP6 PLSCR4 PLXNA1 PLXNA2 PLXNA3 PLXNA4 PLXNB2 PLXNC1 PLXND1 PRLR PROCR PTGIR PTH1R PTH2R PTPRA PTPRF PTPRG PTPRM PTPRS PTPRU PVR RAMP1 RAMP2 RAMP3 RIPK1 ROBO1 ROBO3 ROR1 ROR2 RPSA RTN4R RXRA RYK S1PR3 SCARB1 SCARF1 SDC1 SDC2 SDC3 SDC4 SELL SIRPA SLC16A4 SLC40A1 SLC45A3 SMAD3 SORL1 SORT1 STRA6 TBXA2R TFRC TGFBR1 TGFBR2 TGFBR3 THBD THY1 TIGIT TLR1 TLR4 TLR5 TMEM222 TMEM67 TNFRSF10B TNFRSF10D TNFRSF12A TNFRSF14 TNFRSF19 TNFRSF1A TNFRSF1B TNFRSF21 TNFRSF4 TRADD TRAF2 TRAF3 TYRO3 TYROBP UNC5B UNC5C VANGL1 VIPR2 VLDLR
Column: Table_2.XLSX-Myeloid-myCAF-Unnamed_7
Caption: full ranking lists of TNBC analysis using LR hunting and SingleCellSignalR were listed in **Supplementary Tables 2**  Click here for additional data file

Genes (290): A2M ACE ACTR2 ADA ADAM10 ADAM12 ADAM15 ADAM17 ADAM28 ADAM9 ADCYAP1 ADM AFDN AGRN ANGPT1 ANGPTL4 ANOS1 ANXA1 APOC1 APOC2 APOD APOE APP AREG ARF1 ARPC5 ASIP AZGP1 B2M BGN BMP2 BMP4 BST1 C1QB C3 C4B C5 CALM1 CALM2 CALM3 CALR CAMP CCL11 CCL13 CCL18 CCL19 CCL2 CCL20 CCL23 CCL28 CCL3 CCL4 CCL5 CCL7 CCL8 CCN1 CCN2 CD14 CD47 CD48 CD55 CD58 CD59 CD6 CDH1 CGA CLCF1 CLEC3A COL11A1 COL18A1 COL1A1 COL1A2 COL3A1 COL5A1 COL5A2 COL6A1 COL6A2 COL6A3 COL9A2 CP CTHRC1 CXCL1 CXCL10 CXCL11 CXCL12 CXCL13 CXCL16 CXCL2 CXCL3 CXCL5 CXCL8 CXCL9 DCN DKK2 DLK1 DLL1 DSC2 DUSP18 EBI3 ECM1 EDN1 EFEMP2 EFNA1 EFNA3 EFNA4 EFNA5 EFNB1 EFNB2 EREG F13A1 F8 FABP5 FADD FARP2 FASLG FBLN1 FBN1 FGF11 FIRRM FN1 FST FYN GAS6 GDF11 GNAI2 GNAS GPC6 GPI GSTP1 GZMB HBEGF HDC HEBP1 HGF HLA-A HLA-B HLA-E HLA-G HMGB1 HRAS HSP90AA1 HSP90B1 HSPA1A HSPA8 ICAM1 ICAM2 ICAM3 ICAM4 IFNG IGF1 IGFBP4 IL10 IL13 IL15 IL16 IL18 IL1A IL1B IL1RN IL27 IL6 IL7 INHBA IRAK4 ITGB2 ITGB3BP JAG1 KLRB1 LAMA2 LAMA5 LAMB2 LAMB3 LAMC1 LGALS1 LGALS3BP LGALS8 LGALS9 LIF LIN7C LIPC LIPH LPL LRPAP1 LTB LTBP1 LTBP3 LTF LUM LY6G5C MAPK1 MDK MELTF MFAP2 MFAP5 MFGE8 MFNG MMP1 MMP12 MMP2 MMP7 MMP9 MTMR4 NAMPT NUCB2 OSM P4HB PAPLN PDAP1 PDCD1LG2 PDGFA PDGFB PDGFC PIP PKM PLAT PLAU PLTP PNOC POMC PROC PROS1 PRSS23 PSAP PSEN1 PSPN PTDSS1 PTGS2 RARRES2 RBP4 RGMB RPS27A RTN4 S100A1 S100A8 S100A9 SAA1 SELPLG SEMA3A SEMA3C SEMA4A SEMA4B SEMA4C SEMA4D SEMA4F SEMA4G SEMA6A SEMA7A SERPINA1 SERPINC1 SERPINE1 SERPING1 SFRP1 SPON2 SPP1 SPTAN1 SYK TCTN1 TFPI TGFA TGFB1 TGFB2 TGM2 TGS1 THBS1 THBS2 TIMP1 TIMP2 TLN1 TNC TNF TNFSF10 TNFSF12 TNFSF13 TNFSF14 TNFSF8 TNFSF9 TP53 TYROBP UBA52 UBB UBC VCAM1 VCAN VCL VEGFA VEGFB VIM WNT5A ZG16B ZP3
Column: Table_2.XLSX-Myeloid-myCAF-Unnamed_12
Caption: full ranking lists of TNBC analysis using LR hunting and SingleCellSignalR were listed in **Supplementary Tables 2**  Click here for additional data file

Genes (250): ABCA1 ACKR2 ACKR4 ACVR1 ACVR1B ACVR2A ACVR2B ACVRL1 ADCY1 ADCY7 ADCY9 ADGRE2 ADGRE5 ADGRG1 ADORA1 ADRA2A AGTR1 ALCAM AMFR APLP2 ASGR2 ATRN AXL BAMBI BDKRB2 BMPR1A BMPR1B BMPR2 CACHD1 CACNA1C CANX CAV1 CCR10 CD109 CD151 CD2 CD36 CD40 CD44 CD46 CD47 CD63 CD69 CD72 CD74 CD79A CD81 CD82 CD9 CDH2 CELSR1 CLEC2B CLEC2D CMKLR1 CMKLR2 CNTN1 COL13A1 DCBLD2 DDR2 DPP4 DSG2 EDNRA EFNA3 EGFR ENG EPHA2 EPHA4 EPHB2 EPHB3 EPHB4 EPHB6 ERAP1 ERBB2 ERBB3 ERBB4 ERG28 EZR F2R F3 FAS FCGR2A FGFR1 FGFR2 FGFR4 FLT4 FZD1 FZD2 FZD3 FZD6 FZD7 GFRA1 GJB2 GPC1 GPC2 GPC4 GPR162 GRIN2D HAVCR2 HFE HLA-F HRH1 HRH2 IFITM1 IFNGR1 IFNGR2 IGF1R IGF2R IL10RA IL10RB IL13RA1 IL15RA IL17RC IL18BP IL18R1 IL1R1 IL1R2 IL1RAP IL27RA IL2RG IL4R IL6ST IL7R INSR ITGA1 ITGA11 ITGA2 ITGA2B ITGA3 ITGA4 ITGA5 ITGA9 ITGAE ITGAV ITGB1 ITGB2 ITGB3 ITGB5 ITGB8 JMJD6 KCND2 KCNJ15 KCNN4 KCNQ5 KLRD1 KLRG1 LDLR LEPR LIFR LPAR1 LRP1 LRP5 LRP6 LRP8 LTBR LY96 MC1R MCAM MRC2 MSN MYLK NCSTN NECTIN2 NEO1 NOTCH1 NOTCH2 NOTCH3 NPTN NRP1 NRP2 NRXN2 NRXN3 NT5E OSMR PDCD2 PDE1A PDE1B PDGFRA PDGFRB PGAP6 PGRMC1 PLAUR PLD2 PLPP6 PLSCR4 PLXNA1 PLXNA2 PLXNA3 PLXNA4 PLXNB1 PLXNB2 PLXNC1 PLXND1 PRLR PTGIR PTH2R PTPRA PTPRF PTPRM PTPRU RIPK1 ROR2 RPSA RXRA RYK S1PR3 SCARB1 SCARF1 SDC1 SDC2 SDC3 SDC4 SIRPA SIRPG SLC16A4 SLC40A1 SMAD3 SORT1 STRA6 TBXA2R TFRC TGFBR1 TGFBR2 TGFBR3 THBD THY1 TIE1 TLR4 TMEM222 TMEM67 TNFRSF10A TNFRSF10B TNFRSF10D TNFRSF11B TNFRSF12A TNFRSF14 TNFRSF19 TNFRSF1A TNFRSF1B TNFRSF21 TNFRSF8 TNFRSF9 TRADD TRAF2 TREM1 TSHR TSPAN1 TYRO3 UNC5B VANGL1 VLDLR
Column: Table_2.XLSX-Myeloid-myCAF-Unnamed_13
Caption: full ranking lists of TNBC analysis using LR hunting and SingleCellSignalR were listed in **Supplementary Tables 2**  Click here for additional data file

Genes (250): A2M ACTR2 ADAM10 ADAM12 ADAM15 ADAM17 ADAM9 ADM AGRN ANGPT1 ANOS1 ANXA1 APOA1 APOC2 APOE APP AREG ARPC5 ASIP B2M BCAN BDNF BGN BMP2 BMP5 BMP8B BST1 BTLA C1QA C1QB C3 CALM1 CALM2 CALM3 CALR CCL13 CCL18 CCL2 CCL5 CCL8 CCN1 CCN2 CD14 CD40LG CD55 CD6 CHAD CNTF COL16A1 COL18A1 COL1A1 COL1A2 COL3A1 COL4A1 COL4A4 COL4A5 COL5A1 COL5A2 COL6A1 COL6A2 COL6A3 COL7A1 COL8A1 COL9A3 CP CTF1 CTHRC1 CXCL12 DCN DLL1 DUSP18 EBI3 EDA EDIL3 EFEMP2 EFNA4 EFNA5 EFNB1 EFNB2 EPGN EREG F13A1 F8 FADD FARP2 FBLN1 FBN1 FGF1 FGF13 FGF2 FGF5 FGF7 FIRRM FN1 FYN GAS6 GDF11 GDF5 GDF9 GNAI2 GNAS GPC6 GSTP1 GZMB HAS2 HBEGF HGF HLA-A HLA-B HLA-C HLA-E HLA-G HMGB1 HP HRAS HSP90AA1 HSP90B1 HSPA1A HSPA8 HSPG2 ICAM1 ICAM4 IFNG IGF1 IGF2 IGFBP4 IL11 IL15 IL1A IL1B IL1RN IL27 IL6 INHBA ITGB2 ITGB3BP JAG1 JAM3 L1CAM LAMA1 LAMA2 LAMA4 LAMA5 LAMB1 LAMB2 LAMB3 LAMC1 LGALS1 LGALS3BP LILRB4 LPL LRPAP1 LTA LTB LTBP1 LTBP3 LUM MADCAM1 MDK MELTF MFAP2 MFAP5 MFGE8 MFNG MMP2 MMP7 MMP9 NGF NID1 NPNT NRG1 NTN1 NUCB2 OMG OSM P4HB PDAP1 PDCD1LG2 PDGFA PDGFB PDGFC PDGFD PF4 PGF PKM PLAT PLAU PLTP PROS1 PSAP PSEN1 PTDSS1 PTGS2 PTN RGMA RIMS2 RPS27A RTN4 S100A8 S100A9 SEMA3A SEMA3B SEMA3C SEMA3D SEMA3E SEMA3G SEMA4A SEMA4B SEMA4C SEMA4D SEMA7A SERPINA1 SERPINE1 SERPINE2 SERPING1 SFRP1 SLIT1 SLIT2 SPP1 TCTN1 TFPI TGFA TGFB1 TGFB2 TGFB3 TGM2 TGS1 THBS1 TIMP1 TIMP2 TLN1 TNC TNF TNFSF10 TNFSF13 TNFSF14 TNFSF4 UBA52 UBB UBC VCAM1 VCAN VCL VEGFA VEGFC VIM VTN WNT2B WNT5A WNT7B
Column: Table_2.XLSX-Myeloid-myCAF-Unnamed_18
Caption: full ranking lists of TNBC analysis using LR hunting and SingleCellSignalR were listed in **Supplementary Tables 2**  Click here for additional data file

Genes (156): ABCA1 ACKR4 ACVR1 ACVR2A ACVRL1 ADCY7 ADGRE2 ADORA1 AGTR1 ALCAM APLP2 ASGR2 AXL BAMBI BMPR1A BMPR1B BMPR2 CALCRL CANX CAV1 CCR10 CD109 CD151 CD40 CD44 CD63 CD74 CD81 CD82 CD9 CNTNAP1 COL13A1 CSPG4 DCBLD2 DDR1 DDR2 EDA2R EDNRA EGFR ENG EPHA3 EPHA4 EPHB2 EPHB3 ERAP1 ERBB2 ERG28 F2R FAS FGFR1 FZD1 FZD2 FZD3 FZD4 GJB2 GPC1 GPR162 HFE HLA-F IFITM1 IFNGR1 IFNGR2 IGF1R IGF2R IL15RA IL17RC IL1R1 IL1RAP IL27RA IL6ST ITGA1 ITGA11 ITGA2 ITGA4 ITGA5 ITGAV ITGB1 ITGB4 ITGB5 KCNQ3 KLRD1 LAIR1 LDLR LRP1 LRP6 LTBR LY96 MCAM MGRN1 MRC2 MSN MYLK NGFR NOTCH1 NOTCH2 NOTCH3 NRCAM NRP1 NRP2 NT5E ORAI2 OSMR PDCD2 PDE1A PDE1B PDGFRA PDGFRB PLAUR PLSCR4 PLXNA1 PLXNA4 PLXNB2 PLXND1 PROCR PTGIR PTPRA PTPRS PTPRU ROBO1 ROR1 ROR2 RPSA RXRA RYK S1PR3 S1PR5 SCARB1 SDC1 SDC2 SDC3 SDC4 SIRPA SLC16A4 SLC40A1 SLC45A3 SMAD3 TBXA2R TFRC TGFBR1 TGFBR2 TGFBR3 THY1 TLR4 TMEM67 TNFRSF10B TNFRSF14 TNFRSF19 TNFRSF1A TNFRSF1B TNFRSF21 TRADD TRAF2 TRAF3 UNC5B UNC5C VANGL1
Column: Table_2.XLSX-Myeloid-myCAF-Unnamed_19
Caption: full ranking lists of TNBC analysis using LR hunting and SingleCellSignalR were listed in **Supplementary Tables 2**  Click here for additional data file

Genes (314): A2M ACE ACTR2 ADA ADAM10 ADAM12 ADAM15 ADAM17 ADAM28 ADAM9 ADM AFDN AGRN ANOS1 ANXA1 APLN APOA1 APOC1 APOC2 APOD APOE APP AREG ARF1 ARPC5 ASIP AZGP1 B2M BGN BMP2 BMP4 BMP8B BSG BST1 BTC BTLA C1QA C1QB C3 C5 CALM1 CALM2 CALM3 CALR CAMP CCL13 CCL18 CCL19 CCL2 CCL20 CCL21 CCL23 CCL28 CCL5 CCL7 CCL8 CCN1 CCN2 CD14 CD36 CD55 CD6 CDH1 CGN CLCF1 COL16A1 COL18A1 COL1A1 COL1A2 COL3A1 COL4A1 COL4A2 COL4A4 COL4A6 COL5A1 COL5A2 COL6A1 COL6A2 COL6A3 COL7A1 COL8A1 COL9A2 COL9A3 CP CTHRC1 CXCL1 CXCL10 CXCL11 CXCL12 CXCL13 CXCL16 CXCL2 CXCL3 CXCL5 CXCL8 CXCL9 DCN DKK1 DKK2 DLL1 DSC2 DUSP18 EBI3 EDN1 EFEMP1 EFEMP2 EFNA1 EFNA4 EFNB1 EFNB2 EREG F13A1 F8 FABP5 FADD FARP2 FBLN1 FBN1 FGF11 FGF13 FGF18 FGF7 FIRRM FN1 FST FYN GAL GAS6 GDF11 GDF9 GNAI2 GNAS GPC3 GPI GSTP1 GZMB HAS2 HBEGF HEBP1 HGF HLA-A HLA-B HLA-C HLA-E HLA-G HMGB1 HRAS HSP90AA1 HSP90B1 HSPA1A HSPA8 HSPG2 IBSP ICAM1 ICAM2 ICAM3 ICAM4 IFNB1 IGF1 IGFBP4 IL10 IL12B IL15 IL16 IL18 IL1A IL1B IL1RN IL27 IL6 IL7 INHBA INSL3 IRAK4 ITGB2 ITGB3BP JAG1 LAMA2 LAMA3 LAMA4 LAMA5 LAMB1 LAMB2 LAMB3 LAMC1 LAMC2 LGALS1 LGALS3BP LGALS8 LGALS9 LILRB4 LIN7C LPL LRP1B LRPAP1 LTB LTBP3 LTF LUM LY6G5C MATN1 MDK MELTF MFGE8 MFNG MMP1 MMP12 MMP13 MMP2 MMP7 MMP9 MTMR4 NAMPT NCAM1 NGF NID1 NLGN2 NPB NPNT NPPC NRG1 NRG2 NUCB2 OSM PDAP1 PDCD1LG2 PDGFA PDGFB PDGFC PGF PI3 PIP PKM PLAT PLAU PLTP POMC PON2 PPBP PPY PROC PRSS23 PSAP PSEN1 PSPN PTDSS1 PTGS2 PTN RARRES2 RGMA RGMB RPS27A RTN4 S100A8 S100A9 SAA1 SELPLG SEMA3A SEMA3C SEMA3F SEMA4A SEMA4B SEMA4C SEMA4D SEMA4F SEMA7A SERPINA1 SERPINE1 SERPINE2 SERPING1 SFRP1 SFTPD SLIT1 SPINK1 SPP1 SPTAN1 TFPI TGFA TGFB1 TGFB2 TGM2 TGS1 THBS1 THBS2 TIMP1 TIMP2 TIMP3 TLN1 TNC TNF TNFSF10 TNFSF12 TNFSF14 TNFSF4 TP53 TYROBP UBA52 UBB UBC UCN2 VCAM1 VCAN VCL VEGFA VEGFB VEGFC VIM VTN VWF WNT2 WNT2B WNT5A ZG16B ZP3
Column: Table_2.XLSX-Myeloid-myCAF-Unnamed_24
Caption: full ranking lists of TNBC analysis using LR hunting and SingleCellSignalR were listed in **Supplementary Tables 2**  Click here for additional data file

Genes (234): ABCA1 ACKR1 ACKR3 ACKR4 ACVR1 ACVR1B ACVR2A ACVR2B ACVRL1 ADAM17 ADCY7 ADCY9 ADGRE2 ADGRE5 ADGRG1 ADGRL4 ADORA1 ADRA2A AGTR1 ALCAM AMFR APLP2 AQP1 ATRN AXL BAMBI BDKRB2 BEX3 BMPR1A BMPR1B BMPR2 CACNA1C CANX CAV1 CCR10 CD109 CD151 CD40 CD44 CD46 CD47 CD48 CD63 CD74 CD79A CD81 CD82 CD9 CD93 CDH2 CELSR1 CHRM3 CMKLR1 CNTN1 CNTNAP1 COL13A1 CXCR4 DCBLD2 DDR2 DPP4 DSG2 EDNRA EDNRB EFNA3 EGFR ENG EPHA4 EPHB2 EPHB3 ERAP1 ERBB2 ERG28 EZR F2R F3 FAS FGFR1 FXYD6 FZD1 FZD2 FZD3 FZD4 FZD6 FZD7 FZD8 GFRA1 GJB2 GPC1 GPC4 GPR37 GRM7 HAVCR2 HFE HLA-F HTR2A IFITM1 IFNAR1 IFNAR2 IGF1R IGF2R IL10RB IL12RB2 IL15RA IL17RC IL18BP IL18R1 IL1R1 IL1RAP IL27RA IL6R IL6ST IL7R INSR ITGA1 ITGA11 ITGA2 ITGA2B ITGA3 ITGA4 ITGA5 ITGA8 ITGA9 ITGAE ITGAV ITGB1 ITGB2 ITGB5 ITGB6 ITGB8 JMJD6 KCNJ15 KCNN4 KLRD1 KREMEN1 LAIR1 LDLR LEPR LIFR LRP1 LRP5 LRP6 LTBR LY96 MC1R MET MGRN1 MRC2 MSN MYLK NCSTN NECTIN2 NEO1 NOTCH1 NOTCH2 NOTCH3 NOTCH4 NPR2 NPR3 NPTN NRP1 NRP2 NRXN2 NT5E OCLN ORAI2 OSMR PDCD2 PDE1B PDGFRA PDGFRB PGAP6 PGRMC1 PLAUR PLD2 PLPP6 PLSCR4 PLXNA1 PLXNA2 PLXNA3 PLXNA4 PLXNB2 PLXNC1 PLXND1 PROCR PTGDR PTGIR PTH1R PTPRA PTPRD PTPRF PTPRM PTPRS PTPRU RIPK1 ROBO1 ROR1 ROR2 RPSA RXRA RYK S1PR3 SCARB1 SDC1 SDC2 SDC3 SDC4 SELE SIRPA SLC16A4 SLC40A1 SMAD3 SORT1 TFRC TGFBR1 TGFBR2 TGFBR3 THBD THY1 TLR4 TMEM222 TNFRSF10B TNFRSF10D TNFRSF11B TNFRSF12A TNFRSF14 TNFRSF1A TNFRSF1B TNFRSF21 TRADD TRAF2 TREM1 UNC5B VANGL1 VLDLR
Column: Table_2.XLSX-Myeloid-myCAF-Unnamed_25
Caption: full ranking lists of TNBC analysis using LR hunting and SingleCellSignalR were listed in **Supplementary Tables 2**  Click here for additional data file

Paper: PMC8420858 (part 11 of 13)
